Paper: PMC8873527
Source: Rummagene, which extracts columns of genes from supplementary tables. Genes are given as human symbols even where the study used another organism, and not in the table's order.

Column: Table4.XLSX-Sheet1-Gene_names
Caption: Click here for additional data file
Genes (46): GPLD1, TPI1, LILRA3, RAP1B, COMP, PCYOX1, PON1, VCL, SFTPB, APOC3, RBP4, PFN1, CSF1, SH3BGRL3, CETP, ANTXR2, IHH, PKM, APOA4, ARHGDIB, CAP1, CDH2, CD109, TLN1, VWF, PARVB, PLA2G7, TTR, ACTB, FLNA, OIT3, SAA1, APP, ACTN1, TUBB1, SRGN, S100A9, PRG2, CRP, SAA2, CRTAC1, TAGLN2, SERPINA4, YWHAZ, CFL1, PLEK

Column: Table5.XLSX-Sheet1-Gene_names
Caption: Click here for additional data file
Genes (427): TNXB, MST1, PGK1, VNN1, ECM1, CNTFR, IGF1, NOTCH1, C3, CACNA2D1, F10, ATRN, EEF2, C1S, WDR1, SDC1, GSTO1, PSMA1, THBS4, SERPINA3, CLN3, HBD, F2, COL6A3, CAST, LAMP2, ARPC1B, EGFR, AZGP1, CORO1A, PLTP, APOA2, HRNR, OLFM1, LUM, CFHR4, NCAM1, GANAB, SERPING1, FERMT3, PLXNB1, IGFBP7, AGT, MASP1, CDH5, F9, IGFBP4, PARK7, IGFBP2, NAGLU, FLG2, APOE, SERPINC1, ALDH1A1, PTGDS, AK1, PRDX2, COLEC11, ITIH4, PSMA2, ADSL, H4C1, OMD, B2M, CARD9, C5, ADGRF5, RNASE1, UMOD, FGB, ACE, C1RL, SHBG, CNTN1, IL1RAP, ITM2B, ITIH2, DBH, SERPINA7, NAPRT, CD9, ENO1, ADAMTS13, PTPRJ, SERPINA5, RNASE4, A1BG, MMRN2, LAMC1, HPR, CD163, CADM1, C4BPB, ADGRG6, MBL2, LTF, DSG2, PEPD, C1orf56, PCSK9, AHSG, QSOX1, ACTG1, CPPED1, HSPA5, PDCD6, SLC4A1, CFB, CFP, SERPINA1, PI16, SLC3A2, FTL, C4BPA, TIMP2, ICAM2, F5, MEGF8, SPARCL1, SELENOP, HEG1, FCGBP, BLVRB, C8G, HSPB1, MINPP1, CHL1, DAG1, ADAMTSL2, CFH, CFHR1, PSMB2, ALB, VTN, TIMP1, CRISP3, C9, CD93, CR2, ACTR3, CPN1, APCS, C8B, IGF2R, PRKCSH, MB, TFRC, ENPP2, NRP1, PCMT1, FGL1, LAMP1, KIT, B3GNT2, LDHA, HABP2, CP, FETUB, MMP2, RAN, ICAM3, FBLN1, SERPINA6, MACF1, HGFAC, F7, INHBE, CTBS, MASP2, CD14, POSTN, ORM2, GSN, CTSD, MARCO, CFHR2, RARRES2, C1QC, BST1, GC, SPARC, CKM, CLEC3B, PGLYRP2, ALAD, CAVIN2, DSC2, CFHR3, TALDO1, TFPI, TGFBI, SOD2, AFM, APOL1, PODXL, OGN, INHBC, PRG4, FN1, LPA, SELENBP1, CAT, SOD1, PLXDC2, AMBP, EARS2, HP, CTSS, ILK, FCN3, GGH, WIPI1, RNH1, APOC1, SERPINE1, APOA1, HSP90B1, BPGM, CLU, TKT, LYVE1, CSF1R, PSMA5, PTPRG, CDH13, LDHB, SERPINF2, TIMD4, PSME1, CCDC77, RSU1, MADCAM1, SERPINF1, SERPINA10, ORM1, PPBP, PRTN3, SELL, GP1BA, THBS1, C2, SSC5D, MFAP4, ALDOB, C1QB, CHI3L1, LTBP1, B3GNT8, CFD, COL6A1, COLEC10, PSMA6, PLG, ITIH3, CTSB, GOT1, HYAL1, RAD23A, HRG, CFHR5, AOC3, ISLR, LCN2, FBLN5, PAM, PZP, MCAM, F13A1, CPN2, GLIPR2, HBB, PER2, LRG1, CNDP1, C7, LBP, CCL16, BPIFB1, PVR, IGFALS, GDI2, GSR, ALDOA, H6PD, EXTL2, PPIA, EFEMP1, IGFBP3, APOD, GP5, FCN2, ITGB1, SMPDL3A, MAN1A1, ERI2, APOM, F12, ERN1, A2M, ADA2, MDH1, GNPTG, GAPDH, LGALS3BP, IGFBP5, ICAM1, MMRN1, SELP, SVEP1, CAMP, FGA, C1R, C4B, CD44, APOA5, C4A, NID1, APOB, CA3, HBG1, ADAMTS1, PROCR, OAF, LCP1, COL18A1, CPB2, IGF2, ASGR2, SOD3, DPEP2, NOTCH2, VASN, S100A8, CD34, TSKU, NPC2, FUCA1, VCAM1, LYZ, APOH, PON3, HSPG2, FBN1, ADIPOQ, APOF, HLA-B, CD5L, SHH, ZNF804B, SERPIND1, PNP, PRDX6, C16orf46, ATAD2, LIMS1, TPM3, PIGR, IGFBP6, ALCAM, SULT6B1, CRELD1, ANGPTL6, HBG2, IGLL1, WARS1, DDT, SPP1, HPX, ANPEP, LCAT, MRC1, NRP2, CFI, CST3, CA2, PRDX1, KLKB1, VPS13A, FAM20C, TF, HYOU1, APOC4, ABI3BP, ANGPTL3, F13B, C6, C8A, C1QA, CAPN1, LRP1, MAN2A1, CDHR2, PRCP, PROC, CA1, F11, PITPNM1, PEBP1, FAH, PROS1, PCOLCE, SERPINA11, LOC102724971, KNG1, PROZ, APMAP, FGG, GPX3, ADAMTSL4, SPP2, IL6ST, S100A6, BCHE, TNC, BTD, ITGB3, MYH15, GSTP1, NFE2L1, SAA1, NOTCH3, CD99, ITIH1, F8, DPP4, HLA-A, FUCA2
